Paper: PMC4483225
Gene lists read by software from the paper's tables and supplementary files (Rummagene). Names were converted to human gene symbols, whatever the organism studied; row order is not kept.

Column: 12864_2015_Article_1644.pdf-3-Gene_Symbol
Genes (7): JUN, EGR1, JUNB, FOS, CXCL3, CXCL2, TNFAIP3
